Paper: PMC6163663
Source: Rummagene, which extracts columns of genes from supplementary tables. Genes are given as human symbols even where the study used another organism, and not in the table's order.

Column: diagnostics-08-00049.nxml--Protein
Caption: revealed higher expression of each protein in HR cores compared with LR tissue cores (**Table 3**)  Evaluation of seven putative biomarkersATP5A1HSP60PABPC3ITM2BIF3EIDBIMYL6
Genes (6): ATP5F1A DBI HSPD1 ITM2B MYL6 PABPC3
